Paper: PMC5799254
Source: Rummagene, which extracts columns of genes from supplementary tables. Genes are given as human symbols even where the study used another organism, and not in the table's order.

Column: 41467_2017_2349_MOESM5_ESM.xlsx-A_-_Ordered_Oligo_Backbones-Fwd_Primer_A_C
Caption: genes, divided in two subpools C and D containing ±12,000 sgRNAs each (Supplementary Data **3**)  Supplementary Data 3
Genes (51): ABL1, ADA, ALK, AR, BRAF, BTK, CCR4, CD19, CD3D, CD3E, CD3G, CD52, CDK4, CDK6, CSF1, CSF2RA, CSF2RB, CSF3R, CSK, CTLA4, CXCR4, CYP17A1, CYP19A1, DHFR, DHFR2, DNMT1, DNMT3A, DNMT3B, DNMT3L, EGFR, EPHA2, ERBB2, ESR1, ESR2, FDPS, FGFR1, FGFR2, FGFR3, FGFR4, FLT1, FLT3, FLT4, HDAC1, HDAC10, HDAC2, HDAC3, HDAC4, HDAC6, HDAC7, HDAC8, HDAC9

Column: 41467_2017_2349_MOESM5_ESM.xlsx-B_-_Ordered_Oligo_Backbones-Fwd_Primer_B_D
Caption: genes, divided in two subpools C and D containing ±12,000 sgRNAs each (Supplementary Data **3**)  Supplementary Data 3
Genes (66): CTRL, IFNAR1, IFNAR2, IFNGR1, IFNGR2, IL2RA, IL2RB, IL2RG, JAK1, JAK2, KDR, KIF11, KIT, MAP2K1, MAP2K2, MAPK1, MAPK3, MS4A1, MTOR, NR3C1, PARP1, PDCD1, PDE3A, PDE3B, PDGFRA, PDGFRB, PGF, PGR, PIK3C3, PSMB1, PSMB5, RARA, RARB, RARG, RET, RRM1, RRM2, RRM2B, RXRA, RXRB, RXRG, SLAMF7, SMO, SRC, SSTR1, SSTR2, SSTR3, SSTR4, SSTR5, TNF, TNFRSF8, TOP1, TOP2A, TOP2B, TUBB, TUBB1, TUBB2A, TUBB2B, TUBB3, TUBB4A, TUBB4B, TUBB6, TUBB8, TYMS, VEGFA, VEGFB

Column: 41467_2017_2349_MOESM6_ESM.xlsx-Library_C-Gene
Caption: in two subpools C and D containing ±12,000 sgRNAs each (Supplementary Data 3 and **4**)  Supplementary Data 4
Genes (39): ADORA3, APH1A, ATP2A1, ATP2A2, ATP2A3, AURKA, AURKB, BCL2, BCL2L1, BCL2L2, BIRC2, BIRC3, BIRC7, BRD2, BRD3, BRD4, BRD9, CCND1, CDK12, CDK13, CHKA, CTRL, DLL4, DOT1L, EIF4A1, EIF4A2, EIF4E, ERCC3, EZH1, EZH2, FNTA, FNTB, HRAS, HSP90AA1, HSP90AB1, HSP90B1, IDH1, IDH2, IGF1R

Column: 41467_2017_2349_MOESM6_ESM.xlsx-C_-_Ordered_Oligo_Backbones-Fwd_Primer_A_C
Caption: in two subpools C and D containing ±12,000 sgRNAs each (Supplementary Data 3 and **4**)  Supplementary Data 4
Genes (38): ADORA3, APH1A, ATP2A1, ATP2A2, ATP2A3, AURKA, AURKB, BCL2, BCL2L1, BCL2L2, BIRC2, BIRC3, BIRC7, BRD2, BRD3, BRD4, BRD9, CCND1, CDK12, CDK13, CHKA, DLL4, DOT1L, EIF4A1, EIF4A2, EIF4E, ERCC3, EZH1, EZH2, FNTA, FNTB, HRAS, HSP90AA1, HSP90AB1, HSP90B1, IDH1, IDH2, IGF1R

Column: 41467_2017_2349_MOESM6_ESM.xlsx-D_-_Ordered_Oligo_Backbones-Fwd_Primer_B_D
Caption: in two subpools C and D containing ±12,000 sgRNAs each (Supplementary Data 3 and **4**)  Supplementary Data 4
Genes (38): CTRL, KDM1A, KIF11, KRAS, MCL1, MDM2, MET, MSLN, NAMPT, NCSTN, NOTCH2, NOTCH3, NRAS, PAK1, PAK4, PAK5, PAK6, PHGDH, PPARG, PSEN1, PSEN2, PSENEN, PTPN11, STAT3, TAF1, TRAP1, TUBA1A, TUBA1B, TUBA1C, TUBA3C, TUBA3D, TUBA3E, TUBA4A, TUBA8, TUBAL3, UBA3, XIAP, XPO1
